Paper: PMC7282534
Gene lists read by software from the paper's tables and supplementary files (Rummagene). Names were converted to human gene symbols, whatever the organism studied; row order is not kept.

Column: v1.xml-Table_2-Gene
Genes (8): CCL3, CCL2, IL6, GFAP, CCL4, CNR1, CNR2, GAPDH
